Gene lists read by software from the paper's tables and supplementary files (Rummagene). Names were converted to human gene symbols, whatever the organism studied; row order is not kept.

Genes (96): NR6A1, FOXA1, NFIB, KMT2B, JUNB, HOXC9, SUZ12, KDM2B, NR5A2, MBD3, MYC, TET1, CHRM2, WT1, YAP1, SPI1, JUN, ZFP57, CREBBP, MTF2, NEUROD2, MAFK, SMC3, GATA2, MYOG, NFATC1, KLF15, MEF2A, PPARG, HSF1, SMARCA4, ISL1, RXRA, POU5F1, FOSB, PAX7, ETV6, MSX1, TCF7L1, SOX9, MECP2, NANOG, ERG, TBX5, MYOD1, STAG2, ASCL1, DMRT1, EBF1, RAD21, FOXL2, PBX1, KLF5, ATF2, STAT5A, GATA4, RUNX1, KLF4, AR, RFX6, SOX3, RXRG, KLF3, SOX2, RUNX2, FOSL2, TBX3, CEBPA, CTCF, OTX2, HEY1, MED1, ZIC2, KDM6B, TCF12, FOXA2, SMC1A, JUND, ATOH1, LHX3, PRDM14, PTF1A, MEF2C, NR3C1, EZH2, SMAD3, STAG1, OLIG2, CEBPB, VDR, ESRRB, RNF2, ZBTB17, KDM1A, ESR1, TFCP2
Column: mmc3.xlsx-LISA-Unnamed_0
Caption: Multimedia component 3

Genes (96): FOSB, MTF2, RNF2, NPAS2, NFATC1, SOX3, CHRM2, BMI1, KMT2B, POU3F1, SMC1A, ATOH1, SOX9, NFIC, TMPRSS4, PHF19, SPI1, SIN3B, EZH2, MYC, SS18, MBD3, LHX3, ZFP57, STAT3, MEF2C, ATF4, HEY1, MED1, HDAC3, NRF1, NEUROD1, CLOCK, RFX6, JUNB, KAT2B, SMARCC2, TET1, HOXC9, BMAL1, H1-3, PDX1, REST, PAX6, STAT1, MECP2, NEUROD2, ASCL1, OLIG2, DPPA2, TFAP2C, UTF1, POU5F1, NOTCH1, MYOD1, PTF1A, ISL1, TAL1, SMAD3, SMAD1, SUZ12, NANOG, SOX2, AR, MEF2A, JUN, FOXA2, MEIS1, MSX1, RUNX3, STAG1, TCF12, PER2, FOS, CLK1, CTCF, CTNNB1, SMARCA4, PRDM14, TRIM28, TBX20, H2AZ1, CBX7, TBXT, KDM4C, SETDB1, JARID2, CREBBP, GATA1, NR3C1, PPARG, PAX7, KDM2B, FOXO1, SOX17, OTX2
Column: mmc3.xlsx-LISA-Unnamed_1
Caption: Multimedia component 3

Genes (97): FLI1, NCOR1, NKX2-1, ETS1, RAD21, TCF7L1, TBX21, RXRA, CEBPA, THRB, RELA, EGR2, WT1, KDM1A, MZF1, GTF2B, CTCF, TFAP2C, JUN, NELFA, BMAL1, KDM6B, OTX2, TBX5, TGIF2, SMARCA4, RBFOX2, MYOG, TAF3, OLIG2, RUNX2, CREBBP, NELFE, E2F3, NEUROD2, ZFP57, SMAD3, RNF2, ESRRB, EBF1, MYOD1, EPOP, FOSL2, NR5A2, MYC, GATA2, BHLHE40, PRDM16, NIPBL, HDAC3, RARA, NR3C1, IRF4, NELFB, ZBTB17, TBX3, IKZF1, JUND, TCF12, KDM2B, SMAD4, RAG2, ERG, MAZ, STAT3, ESR1, ASCL1, NR1D1, STAT1, TAL1, FOXO1, FOXA2, KMT2B, LMO2, REPIN1, POLR2B, TBP, SPI1, CHRM2, RFX3, POU2F1, HCFC1, SRC, FGFR1, STAG1, FOXA1, CEBPB, SMC3, STAT5B, CHD8, RUNX3, GATA4, PPARG, PTF1A, RUNX1, SP1, NKX2-5
Column: mmc3.xlsx-LISA-Unnamed_2
Caption: Multimedia component 3

Genes (98): RUNX1, CXXC1, TAF3, MXI1, RBBP5, RARA, SRF, RFX1, ERG, GTF2B, REPIN1, NEUROD2, GFI1B, FOXA2, RFX3, CHD8, MAX, SOX9, NR3C1, TGIF2, E2F3, INSM1, MAZ, SMC1A, SMARCA4, KAT5, ZMIZ1, EPOP, IKZF1, MZF1, ZFP57, MEIS1, SMAD3, SMARCA5, OTX2, POU2F1, SOX10, KDM6B, KLF3, NOTCH1, RAG1, HCFC1, MAPK8, JUN, SIRT1, EZH2, SP1, TCF7, NCAPD3, CREB1, DICER1, TCF4, GATA2, NELFA, NFYA, FOS, IRF4, CBX8, STAT1, NELFB, FEZF2, ZBTB17, TBP, SOX2, RUNX2, NELFE, KDM1A, CTCF, GATA1, HDAC1, ETS1, KAT2B, POU5F1, SPI1, EGR2, SUPT5H, FOXA1, MYC, CLOCK, TBX5, CBFB, MEN1, STAT6, H2AZ1, RNF2, BRD4, NEUROD1, E2F4, SIN3A, RORC, KMT2C, STAT3, MED1, E2F1, KLF1, CBX7, RAG2, TGIF1
Column: mmc3.xlsx-LISA-Unnamed_4
Caption: Multimedia component 3

Genes (95): RAD21, ONECUT1, TET1, HNF4A, CEBPB, MED1, HRAS, RFX3, NR1H2, SMAD3, JUN, NEUROD2, KMT2B, STAT5B, FOXA2, SOX2, PAX5, CHRM2, RELA, TBX3, THRB, GATA2, H2AZ1, CREBBP, NR3C1, ISL1, SMC3, BCL6, ESR1, SMARCA4, PRDM14, NR1D2, CEBPA, EBF1, FOSL2, NR5A2, STAT3, NKX2-1, BATF, SPI1, STAG2, HDAC3, SRC, CTCF, POLR2B, STAT5A, MEIS1, RNF2, TFAP2C, PBX1, RXRA, JUNB, UTF1, TBXT, RARA, IRF4, PTF1A, ASCL1, PPARG, FOXA1, AR, RUNX2, FLI1, STAG1, KLF15, RBFOX2, LHX3, NKX2-5, JUND, RUNX1, SUZ12, IKZF1, SMC1A, MYOG, POU5F1, ERG, TEC, TCF12, ZBTB17, NCOR1, EZH2, PPARA, INSM1, NR1D1, GTF2B, ESRRB, ZFP57, OTX2, PRDM16, MYOD1, NFIB, OLIG2, MYC, NKX6-1, KDM2B
Column: mmc3.xlsx-LISA-Unnamed_5
Caption: Multimedia component 3

Genes (94): STAT3, UTF1, GATA2, CTNNB1, ZFP42, KDM6B, RELA, KAT2B, SMARCA4, POLR3D, DMC1, MED1, RYBP, TBXT, EZH2, STAT5A, HDAC1, NKX6-1, POU5F1, MBD3, GATA4, CLOCK, TFAP2C, RFX3, PHF20, CTCF, MECP2, SUZ12, CREB1, HMGA2, FOS, ZFP57, DNMT3A, OTX2, RBFOX2, SPI1, MYOD1, MEN1, RNF2, CHD8, TMPRSS4, KMT2C, TDG, SIX4, TGIF1, SRSF1, RELB, H2AZ1, JUN, RAD23B, JARID2, INSM1, BMAL1, SMAD1, NANOG, TBX3, NEUROD2, SMARCA5, YY1, STAT5B, POU3F2, PDX1, KAT8, IKZF1, TCF4, TP53, DICER1, IRF8, SIRT1, OLIG2, LHX3, NR4A1, FEZF2, DDX5, KDM2B, MYC, IRF4, NLRC5, STAT1, KLF4, TCF12, TET1, HDAC3, TWIST1, RXRA, RBPJ, NRF1, FOXA2, SIN3A, KDM4D, CREBBP, SMC3, NEUROD1, RBBP5
Column: mmc3.xlsx-LISA-Unnamed_6
Caption: Multimedia component 3

Paper: PMC10570713
